Paper: PMC3688553
Gene lists read by software from the paper's tables and supplementary files (Rummagene). Names were converted to human gene symbols, whatever the organism studied; row order is not kept.

Column: pgen.1003594.s004.xls-Sheet1-Unnamed_11
Caption: unique cis-regulated genes at tag-level FDR<0.05. The list of detected eQTLs is given in **Table S1**  List of detected eQTLs in tag-wise eQTL mapping.(XLS)  Click here for additional data file
Genes (611): HPS1, RNASE3, ANKRD11, VAPB, CMIP, SUPT20H, ELL, IREB2, AVIL, ZP3, HSD17B13, RNASE2, PAQR6, MLXIP, UBAP2L, STEAP4, ZNF524, DOK2, LILRA3, TMEM53, TMEM80, ALDH3B1, ALDH16A1, RNPEP, JAZF1, KCNJ15, GSR, USP53, OGG1, PSMF1, MED31, KIAA0040, LPCAT2, CLN6, UBE3B, IRF5, RPL31, MRPL54, F2RL1, CTSK, CASP8, SSTR3, C11orf21, PLBD1, PILRB, ARRDC4, NINJ1, VAMP1, PSEN1, ANXA6, APPL2, PASK, ZNF593, SLC25A37, NFXL1, CEACAM3, SERTAD3, KLF3, MAP3K5, IGFBP7, AMFR, ERMAP, SMOX, CREB5, PACSIN2, ISL2, ZSCAN29, LAIR1, CYB5R3, PITPNA, CCR1, ARNT, CSDE1, GAA, SRP14, SLC37A3, ARSA, LILRA6, ZNF107, NF1, MTERF4, ADGRE2, LIPA, BCAT1, IL21R, G6PC3, GAPT, C3AR1, HNRNPA3, FPR2, MRPL19, KAT2B, HBG2, NUBP2, NRBF2, GZMB, PIP4K2A, KRT1, SMDT1, CELF2, HIP1, APIP, KRT72, PI16, MFN2, GAS7, MRPL37, PYGB, CLNS1A, IL17RA, CIAO1, KATNBL1, ENC1, DCTN5, SPATA13, GSTM4, CHI3L2, ORAI1, MYO5A, RIPOR2, NAAA, PHF11, SHKBP1, SPDYA, MUSTN1, CHST13, CLMB, PLAAT3, MPZL1, FCGR2B, CCT4, IGFLR1, LYZ, KDM4B, SUGP1, ACADS, ERAP2, SMG1, RPUSD4, RPL22L1, MYO1F, ARPC2, ADH5, GUF1, RREB1, ADM, SNAPC5, IQCN, EEF1A1, LRRC37B, TSPAN14, TP53RK, MAPK13, MTHFSD, PISD, RALB, PF4V1, ROBO3, PTAFR, BMERB1, MAPKAPK3, PLOD1, TRAF3IP3, CNN2, GBP2, FANCA, TMEM50B, AXIN1, QDPR, GLMP, SH3YL1, SCP2, CLDN5, STK32C, CCDC88B, ATR, LGALS9, CCDC167, TCP11L1, DIP2A, ARMC1, ZNF641, PRKCB, SOD2, DARS1, CLEC12A, FBXO9, NME4, MEGF9, RBM6, PAPOLG, ACCS, THEM4, RCSD1, UBE2R2, FCRL3, THBD, TPM4, OGFRL1, HMBOX1, VNN2, MON1B, FIRRM, DNAAF11, GRHPR, JADE1, TBC1D7, DAZAP2, DERL3, ZNF775, ASGR2, TMEM45B, CYRIB, CLK4, WLS, MRPL21, BIN2, AP3B1, ARHGAP26, DNAJC15, COX19, RABEP1, ADK, RFTN1, ATXN3, CD247, H2BC5, U2AF1L4, SVBP, THOC5, EDEM2, CD36, SUZ12, ENOSF1, TMEM41B, PDPK1, FASTKD4, PCM1, SYNE3, SLC71A2, CNIH3, CDS2, CNTRL, PRMT2, DOCK8, AAMDC, NTPCR, QKI, RMDN1, PAM, UBALD2, ZNF276, FOXRED2, PPP2R5C, RTRAF, GOSR2, TPM2, H2AZ1, NACC2, PRKCQ, TOP3A, FADS2, KCNN4, LINS1, SLFN12L, RABGGTA, THEMIS2, PLXDC1, KLHDC4, MTHFR, NQO2, CAT, SRPRB, MAN2C1, CYP27A1, XPR1, SPTBN5, MYL6, FBLN5, UIMC1, RNF187, CD3G, CCDC93, TAF1C, COL18A1, OSGEP, GID8, MMD, SLC19A1, SLC12A7, ANKH, MPZ, ATP6V0E1, CCR3, EP300, DENND3, ANKEF1, ACER3, TDRD7, ZXDC, DGKD, QTGAL, PKP4, NSG1, IKZF1, FLYWCH1, ZBTB1, SIRPB1, ERICH1, ARMC7, CUX1, CLK1, SFXN4, MBP, KSR1, IL7R, F13A1, HP1BP3, SYK, STX2, PARVG, NT5C3B, MYOM2, ARHGAP15, TIMM23B, RPS14, ANKRD44, MRPL43, TRPT1, NAGK, RPH3A, MLH3, SIRAL2, MAP2K3, SERPINB6, IL18RAP, CCDC146, PSMC2, BSCL2, CAPS, ACTR2, APOLD1, BCAS3, STARD10, GIMAP5, QSOX1, PIAS1, MROH6, CDK5RAP2, CPSF1, HAUS2, C5, CD93, ZNF66, ADAM19, ARL15, BTN3A1, DENND5A, EIF2AK1, GATAD2A, BEGAIN, WDFY2, CITED2, SLC37A1, RRP12, NUCB1, LDLRAP1, SAMD3, SPATC1L, NUDT2, SMG7, TMEM176B, PPARD, TAF11, CHURC1-FNTB, CCZ1B, MYH9, HBP1, C16orf54, DERA, IMPACT, TBCD, TLR1, GASK1B, CFD, UBASH3A, B4GALT7, MPHOSPH6, LY75-CD302, DOCK2, TLR10, LDLRAD4, ZNF592, NUCKS1, FLII, DDX11, CIRSR, NLRP2, TMEM121B, FBXL5, SERPINB1, COQ6, NTSR1, FCN1, CD300C, TXNDC15, CHRNE, CCAR2, F11R, NGRN, COL6A1, IGHMBP2, GNLY, SLC41A1, VASH1, CARD9, UBXN6, DBNL, SCLT1, ORM2, RIGI, MARCO, NDE1, GM2A, FLCN, MRPS24, MS4A14, SND1, LRRC28, LGALS2, SLC25A51, TUT7, PAPOLA, S100A9, FCGR3A, ELAPOR1, UPK3A, MPEG1, SLC11A1, CAPN3, RRP7A, BET1L, RNF43, ITGAX, XRRA1, ANPEP, ARHGEF7, HP, RUNX1, SSR3, RAP1A, POR, TMEM140, ICE2, POLR2L, OSGIN1, MTSS1, ACP5, BTN3A2, CLEC2D, GSTP1, P2RX4, OXNAD1, TENT5C, KLK1, STAT6, MANBA, C9orf78, ASAP1, MARK4, GDPD5, PLCG2, SH3GLB1, VNN1, CRACR2B, MYOF, CENPK, GLG1, IL16, ISOC1, TAF7, ZNF83, B3GALNT2, SUMF1, CD55, KCTD7, SCML4, TAPBPL, ZEB2, C11orf58, ACRBP, PADI2, OR2W3, NADSYN1, DRAM2, SELL, ACSL5, UTP4, DOCK10, ORMDL1, ERCC5, ZNF548, PAPSS1, ABCC5, HAGH, LYRM4, ANK1, CDK5R1, CTSC, ACTR3, SCIMP, PSD4, CTSH, ABCA7, RSU1, DHX32, SYNM, STK17B, PGAP6, WDR1, TMEM273, POLR2E, SUMO3, CDK5RAP3, EIF3H, PSAP, TIMM13, ZNF84, CAST, APBB3, PEAK3, CFLAR, NLRC3, GYPE, IRF1, TNFRSF10C, HOXA2, ZSWIM7, DDT, PPP2R2D, NECTIN2, ZNF266, CCDC57, NOL12, LCLAT1, MYH11, ARPP19, OAS1, ADI1, TYW1, RNASET2, TMC8, P2RY13, S100P, VIPR1, CPNE1, ADGRE1, WARS1, PIH1D1, HPCAL4, BTN2A1, DPP3, NINJ2, BTBD6, ZFP90, CDC42EP1, LRRK2, MTMR3, N4BP2L2, HDAC2, RNF130, TREM1, TYW2, ZNF589, VPS29, NCLN, DCP2, CNDP2, PLRG1, SEC23IP, FPR1, CYRIA, FAAP20, ZDHHC2, CTSS, KIAA0513, FBXO41, VSIR, TBXAS1, FHL3, EXOC3, TMEM63C, RAB11FIP4, NUDCD2, NEIL2, NUDT1, NDUFA8, KLHL36, PGM2, PINK1, ERAP1, SWAP70, PDHB, IMMT, FYB1, CAMKK2, KIF13A, LILRB2, PLXDC2, SPNS1, TMBIM6

Column: pgen.1003594.s005.xls-Sheet1-Unnamed_3
Caption: Studies. 104 of the 6,446 unique trait-associated SNPs were significant cis-eQTLs in our data (**Table S2**)  Trait-associated SNPs affecting the expression of DeepSAGE tags of 94 peripheral blood samples.(XLS)  Click here for additional data file
Genes (45): DGKD, SRP14, MTHFR, MUSTN1, IREB2, SSTR3, TIMM23B, ARPC2, RNPEP, ARHGAP15, MAN2C1, ACADS, IKZF1, ZFP90, IRF1, CASP8, RBM6, BET1L, MYO1F, TRPT1, HSD17B13, ITGAX, GLMP, HPS1, ERAP1, PLBD1, SPNS1, SUGP1, ERAP2, UBE2R2, RNASET2, CLEC2D, PLXDC2, CYRIB, CCDC88B, CARD9, MLH3, SLC12A7, NRBF2, CPNE1, BTBD6, FADS2, IL18RAP, GZMB, HBG2

Column: pgen.1003594.s006.xls-wrong_dir_significant_withTags-Unnamed_1
Caption: p-value threshold of 10−7, we detected 41 unique genes showing regulation in opposite directions (**Table S3**)  List of candidate genes with alternative polyadenylation event detected using a permissive strategy.(XLS)  Click here for additional data file
Genes (41): DENND3, ACTR2, AMFR, CD36, STAT6, UBALD2, IRF5, MTHFR, IRF1, DCP2, KDM4B, LAIR1, SLC11A1, RRP7A, ALDH16A1, TRPT1, STK17B, CPNE1, XRRA1, F11R, CCAR2, ARNT, LPCAT2, CYRIA, RABGGTA, ERMAP, THEM4, TMEM50B, CNN2, CDK5RAP2, TRAF3IP3, OAS1, RPUSD4, GIMAP5, QKI, ERAP1, ARPC2, TMC8, UBXN6, HPS1, NCLN

Column: pgen.1003594.s009.xls-eQTLProbesFDR0_05-GeneLevel_txt-Unnamed_13
Caption: to 1,207 unique genes (Table 6) (a list of detected eQTLs is given in **Table S6**)  List of detected eQTLs in the meta-analysis.(XLS)  Click here for additional data file
Genes (1021): SEC31A, MXRA7, SLC25A29, HBG2, DCXR, ANPEP, SCRN1, STX4, TC2N, MFN2, AHI1, PHACTR3, MFAP3, ZNF641, PRKAR1B, CAPS, PCYOX1L, FLYWCH1, PPP2R5C, SLC11A2, ZFAT, CPNE1, ACTR3, TAF1B, INTS8, TCF19, CD244, PPP4R4, ARHGEF19, MB21D2, MRPL54, TAP2, FLII, FBXO17, XRRA1, HEATR6, NECTIN2, SLK, PADI2, CCDC85B, RPS26, CIB2, MAPKAPK3, RPS28, DHX32, C11orf71, LRP8, ZNF880, CCDC88B, LIPA, PM20D2, MAN2B2, MROH6, CARMIL1, CCT8, TAF11, GNA12, TMEM41B, UBE3B, CENPU, PIH1D1, SYNGR1, ACCS, DDX59, RBMS2, EEF1AKMT3, BORCS8, POLR2J2, LCN8, POLR2L, SERPINB10, TAPBPL, CTSK, C1QTNF6, SPOUT1, PRPF6, GCSH, RNPEP, NCLN, DCP2, LINS1, CAV1, SELL, ARRDC4, HOXA2, BHLHE40, SYNE3, TMX4, TM2D1, CHPT1, LGALS9, YWHAB, CEBPZ, CCDC163, AP1M1, PLA2G4C, SSR3, NT5DC2, ETHE1, MTG2, FBXW8, PITPNA, SAMD10, TUFM, NMRAL1, KDELR2, DECR2, SUZ12, MS4A14, RNASET2, DDX1, FCER1G, PPIP5K2, ACTA2, ITIH4, SLFN5, VAMP1, ST8SIA5, TYW1, HSD17B12, PIDD1, SMTNL1, CFAP100, DGKD, ARHGEF40, NSF, CENPQ, SPATA20, PACSIN2, BSG, ANK1, SETD4, NDUFAF1, CRBN, SAMD12, AKAP12, LMO3, KLHDC9, GRHPR, NINJ1, CPSF2, PPA1, SOD2, ASGR2, TRIM35, ST7L, DDIT4L, PTPN23, ARPIN-AP3S2, REPIN1, TMEM45B, TBC1D4, VARS2, RPAP1, DPYSL4, LRRC27, HLA-DPA1, ETFA, NOM1, AOAH, STMP1, RFTN1, KCNN4, ARPC2, VSIR, SRPRB, TOP3A, TBC1D2B, TMEM176B, SRA1, TANC1, IER3IP1, ERICH1, IMPACT, CFAP410, CLSTN1, SIRPB1, GNL2, DMXL1, SPATC1L, PAQR6, GLMP, HIBCH, AKAP3, CHIA, ZNF446, ERAP1, NTAQ1, UNC119B, ARL14EP, FLCN, ZFAND2A, TSPAN10, ATP6V1E2, EPDR1, STARD10, RALB, PTGR3, FBXO7, CCP110, ADGRE1, MPHOSPH6, CTNNA2, PAICS, ITPA, STK33, TMEM53, ORMDL3, PRDM15, ENDOG, FGFRL1, BTN2A1, PNP, TMEM80, PKHD1L1, P2RX4, PCP2, N4BP2L2, ARMC1, SYNGR3, ALDH16A1, RAB29, TAF1C, CNDP2, SH3TC1, TCP11L1, PRR4, ZSCAN29, ORAI1, TXNRD2, MRPL30, PSD4, PDHB, HLA-DRB1, NT5C3B, BAK1, BTN3A1, FANCA, MFHAS1, LHPP, MAP2K3, CHI3L2, S100A11, B4GALT7, USP53, P2RY11, GANC, CAPN11, ARL16, NFS1, NLRC3, CCDC126, RMI2, S100A13, ZNF623, BTN3A2, TBCD, MTRF1L, NFXL1, MGAT1, DNAJC15, PYGB, ZP3, DLAT, EHMT1, PGM2, PLAAT3, IQCN, C1orf216, CHURC1, HMBS, DISC1, GAA, SHANK2, FLVCR1, CCNDBP1, TMEM156, MDGA1, DARS1, DNASE1L3, PROB1, TRPT1, H2BC5, ISCU, RPS14, POMZP3, IQGAP2, DUSP18, SLFN12L, BKGD, TPM1, LDLRAP1, IMMT, ORMDL1, TRMT10B, SLC25A26, CBLN3, FPR2, FADS2, DNAAF9, ZNF384, POLR2E, ACAT1, SUGP1, MAPRE2, ACADS, HLA-DRB5, HLA-DQA1, SLC12A7, MGMT, CDC42EP5, ARPP19, PI16, ZNF749, ATP5MJ, RRP12, SLC1A4, HPS1, ANKH, ITGB8, DTD1, PGAP6, FIGNL1, PEX6, INPP1, QKI, UBE2L3, FAHD1, ACTR8, RPL31, DEMA1, MRTO4, HLCS, NDUFS5, SERINC5, NEIL2, ARSA, ZC2HC1A, IGFLR1, CENPK, HELB, XRCC3, RDH5, NIPAL2, NUCB2, HLA-C, CHST13, TAF7, FIBP, POLR1A, CYP27A1, TTC28, BLK, ORM2, NSUN2, DIP2A, SFXN2, LDAF1, ANKS6, MIB2, NARF, ALDH7A1, IL18RAP, MOCS1, ZFP62, DEF6, CAST, KAT2B, RCHY1, MTSS1, NDUFA8, POR, RNF135, MTLN, MPZL3, MYG1, PNPT1, GZMB, PLXDC1, AP3M2, TSNARE1, CHI3L1, SHMT1, PPARG, SMPD2, TBKBP1, LEMD2, GYPE, CCHCR1, RPL9, NT5M, HIP1, NPPA, ATP6V0D1, IFT56, OAS1, ULBP2, F13A1, SPA17, MAPK13, TMEM106A, CUX1, C3orf52, PTPRA, MLF2, B4GALNT3, SPRYD4, PPIL3, TMEM120A, C1QL3, HDAC2, MCRS1, ARHGEF7, NLRP2, CCDC137, PPCS, EMC9, MANBA, CACNA1E, TUBB6, HMGB1, MPI, NAPRT, NDE1, DDX11, IL16, TTC13, PF4V1, SMARCAL1, ADGB, MAN2C1, TPM2, TCFL5, ADI1, MR1, PITRM1, OSGIN1, ZNF772, C2orf15, MPRIP, CPT1C, SAMD3, CYP4V2, TMEM273, HMSD, TMEM121, BEGAIN, SETD9, SDC4, BCAT1, RPS6KB2, NUDT12, ANAPC13, SON, NUBP2, ATP13A4, CCZ1B, CPSF1, ZNF266, EIF6, CTSW, THOC5, PLAC8, ELAPOR1, CLEC12A, ADCY3, ZNF554, GAPT, MRPL37, POU5F1, NATD1, STIM2, ZNF320, SERPINB8, DDT, DUSP14, ALDH1B1, L3HYPDH, PFKP, EPB41L2, CYTH3, GUF1, GDPD5, PIP5K1A, STAT6, NSA2, TULP4, ENTPD1, TSTD1, ASRGL1, NNT, MYBL2, DHX58, MEI1, OTULIN, GCNT2, MBOAT2, DPP3, DYNC2I1, HMBOX1, CDCP1, ENC1, PYROXD1, LTBR, PIEZO1, AGA, SKIC3, ZFYVE19, APPL2, ATP6V0E2, MPZ, DSC2, DHRS4, EEF1D, CDC16, ZNF717, SLC27A5, ZNF215, WDR6, SH3YL1, DTX2, LAMC2, LAIR1, PAM, AP4M1, GTPBP1, MRPL42, NPHP3, NT5E, SYNRG, LILRA3, FAM114A2, CTSH, TSG101, OR2W3, ATXN3, BEND6, SERTAD3, FUCA1, OXLD1, ANKRD44, STYXL1, SNAP29, LRSAM1, FBXO9, VAC14, RSU1, RIMBP2, POFUT3, UQCC6, POLE4, MCM3AP, CCDC82, FAM187A, EARS2, CD55, SF3B1, LRRC28, ZNF592, CFLAR, RRP7A, TTC27, TDRD9, CLK1, RPH3A, IVD, TRAPPC4, RPSA, C4orf33, PHPT1, ARL11, ICA1, IRF1, RNF130, TRIM4, CEP295, CHURC1-FNTB, THEMIS2, GPATCH2L, DENND10, PRMT7, EXOC3, KDM4B, SMDT1, AQP1, TCL1B, LGALS2, AK2, SERPINB1, MARCHF2, GALNT10, EIF3F, DGKQ, UGT2B17, U2AF1L4, CLN6, ADM, TRIO, DOK2, CAV2, TBX15, NADSYN1, CIAO1, CCDC174, CLMB, ANKDD1A, HAUS2, CTTNBP2NL, RGS17, ZNF337, SMPDL3B, RIGI, CSTB, TMEM63C, CRYBB2, SCIMP, GBP3, ECHDC3, CFD, CC2D2B, FAM167A, RMDN1, SYS1, TMTC4, DCTN5, TK2, GPR108, SIAE, GSTT1, DAZAP2, ROBO3, QTGAL, RNASE3, NMI, ZSCAN23, LY86, NKG7, UGT2B15, HLA-G, MRPS24, RPUSD4, SMC1B, NOL12, PPIF, RPIA, C9orf78, FYCO1, DNAJB6, WLS, TTC38, ENO1, ST3GAL3, BLOC1S2, SLC2A9, BRK1, SRP14, KIAA0040, XPNPEP3, GLG1, FIS1, LRRC23, PAPOLA, EBPL, RIBC2, P4HTM, NPHP4, PARD3, RAD51C, BBS2, CD93, F2RL1, HLA-DQB2, MMUT, MCM8, GSTM4, MPEG1, SUPT20H, HLA-F, NMNAT3, LZIC, ZNHIT6, PWP2, QDPR, PSEN1, CDS2, PTGDS, FCRL3, SLC37A2, PHLDB3, HPS3, ZNHIT3, SPNS1, TBX6, EFCAB7, BMP8B, RABGGTB, GSR, FTSJ3, TOP1MT, GAS7, TEN1, FASTKD4, NUDT18, FOXRED1, TIMM10, POU6F1, NAAA, ZNF79, IGHMBP2, TRIM47, GIMAP5, SPSB2, ENOSF1, TMEM33, MRPS7, NSUN4, CYREN, MINDY4, MRNIP, CLDN15, OS9, CARS2, TIFA, TFDP2, WASHC3, BPHL, CYRIA, CTSB, BTNL9, RACK1, ZFP57, ZNF117, RNH1, GALNT14, CCDC142, ZDBF2, LIAT1, ETFDH, KLHDC8B, PILRB, SANBR, AXIN1, DBNL, CD63, FBLN5, APPL1, CTNNA1, TRIM66, DUSP16, PTER, ZNF506, SIRAL2, DENND3, RABGGTA, PARP14, TBCC, ABHD4, GSDMD, ANXA5, GINS1, GNLY, NUDT2, C11orf24, TGOLN2, NDRG3, S100P, TEKT5, CD300C, ALDH3B1, MLXIP, TREM1, IQCB1, CCDC66, AAMDC, METTL27, UBAP2L, NUDT1, LRRC37B, BSPRY, VAPB, DNMBP, PLCG2, STK32C, RNF187, MAPKAPK5, LYG1, TSPAN32, IFT88, RPL22L1, ADH5, BCL2L13, ASAH2B, TRMT2A, ZNF83, ARNT, MTHFR, CLASP1, EIF2AK1, HLA-DQB1, AP4B1, ZMAT3, ACRBP, SLC25A41, SLC71A2, SLAMF7, MARCKS, CNTRL, STOX1, ABCC5, KRT1, THEM4, ERAP2, COL18A1, SEC23IP, RAP1A, RAPGEFL1, S100A10, MX1, TOP2B, LY75, C11orf21, SYNM, HIP1R, MRPL53, CCR8, POU2AF1, GALT, HMGN1, IL17RA, CEP63, OSGEP, HABP4, JOSD1, NQO1, MRPL43, CD151, PASK, GSDME, MRPL18, ARHGAP25, HSD17B13, MRPL21, CTSS, SDSL, JADE2, HP, RPS2, DIS3L, PHC2, ABHD12, HSBP1L1, LDHC, CRACR2B, MRE11, MACC1, BFSP2, SH3GLB1, HLA-A, SRP72, TYW1B, NTPCR, PALD1, IFI44L, SCN4B, GM2A, GSN, CASP8, PLEKHG5, PRDX3, ACTR2, ATP9B, LCLAT1, RBM6, VNN1, C20orf204, SPINK4, HLA-B, RPL13, MMAB, VPS29, F11R, G6PC3, SS18, KDM7A, RAMP1, C11orf58, ULK4, CHST3, MAP1B, IRF5, DMAP1, IFI27L1, EAF2, HLA-DQA2, FOXR1, PRH1, COQ6, H3C12, NUCB1, CFAP91, SNX24, GDF3, STX2, DUS3L, ACER3, MLH3, CFAP69, ZFP90, UBXN6, TTC3, HIGD2A, ABCB4, BTN2A2, BTBD6, TGM5, MZT2A, TLR10, NMRK1, RABEP1, ENTPD2, ICE2, CCR1, PHF11, CDC42EP1, CPA4, PFAS, UROS, SMCO4, SSTR3, DNA2, THNSL2, NRBF2, LYZ, USP48, SBF2, AP3S2, DDX51, CARD9, ERCC5, DHFR, GLRX5, JAKMIP1, SLC11A1, QSOX1, XAB2, CCDC32, ZNF593, WBP1, FCRLA, DNAAF11, PKIA, CLEC17A, CCR3, VASH1, UPK3A, MCOLN2, ELP2, GID8, B3GALNT2, WDR4, OAT, SELENOH, TUBGCP3, ZNF589, FCGBP, NQO2, DOCK2, IFT74, SAXO2, SKIC2, TRIT1, KLK1, PIP4K2A, PAQR8, EXOC4, TSPAN3, ITGAX, PPP1R13B, PEX5, GJC1, TYW2, CLEC2D, SOX30, FAM117B, CRYZ, MYOM2, PRKCQ, CCDC57, BLTP3A, WARS1, CAT, PINK1, NAE1, SPTBN5, FAM53A, EZR, SEMA4G, GLT1D1, WDR18, NBPF3, ZSWIM7, ANAPC5, LRRFIP1, MON1B, GSDMB, PDE4DIP, STOM, MUSTN1, ARHGAP24, MVB12A, NAGK, ZNF443, UBQLNL, HEBP2, B4GALT1, DTX4, PNMA8A, TRAF3IP3, CSDE1, NDUFB1, STXBP2
